Source: Rummagene, which extracts columns of genes from supplementary tables. Genes are given as human symbols even where the study used another organism, and not in the table's order.

Genes (31): ZNF718 PLAC8L1 CORO2A NSG1 POLR3D HTRA4 PLCXD1 SKIC2 KRTAP8-1 BAIAP2L1 MACROH2A2 ST3GAL3 CFB LY6G5C FPGS ABRA CADM2 GPATCH3 RRAD ZNF552 KCNAB2 SIRPB2 ANKS3 SLPI MPP3 IHO1 P2RY8 ZNF74 CXCR2 ALDH16A1 EGFL7
Column: v1.xml-Table_2-Gene_Symbol

Genes (46): DIPK1B TIGD6 OGFR ABCA3 NDRG4 ZNF341 GSTT2B PTPRZ1 BEAN1 CHCHD6 ALS2CL LYL1 DGKQ STK11IP GJA3 DENND1B PDE1C KRTAP4-8 AARS2 HLA-DOA CCDC97 SORCS1 ELOVL2 VPS33A MAPK11 GSTT2 SAMD14 LRGUK ZNF579 HYAL1 CXCL13 ARSA IFNG ABCA7 TLE6 LLGL1 TAMALIN TINAGL1 CD3E STK32C MYCL IRF5 CPXM1 CATSPER2 LRFN4 ZNF208
Column: v1.xml-Table_3-Genes_Symbol

Genes (169): IL1B ADGRE2 ERFE GALE TACC3 PFKFB4 KPTN SDK2 FMN1 LRRN1 CA13 BUB1B IL13RA2 PROK1 CHI3L1 PNMA6A ZNF557 RRP9 SOX18 PPP1R14C ACAP1 ATP10A RUNX3 GRIN2D EFNB1 DENND2D ZC3H12A MMP3 PDXP SERPINF2 PHLDB3 MSC IL24 NR4A3 AADACL2 GCHFR FOSL1 PREX2 HK2 SLAMF1 SMG6 PGK2 GK WTIP SIGLEC7 ESRRA CLEC4E PROK2 KIF18A CSF3 TMUB1 RRP12 ADCYAP1R1 QTGAL MTG1 A1BG CXCL6 NLRC4 VIL1 NEK2 NUP188 AREG CDC50B GPR68 ENC1 TSLP BCL2A1 AJAP1 DPYSL4 ATXN2L PLPP4 CRYGN CCNE1 SEC14L5 PCSK1 DHRS2 PRKCD SERPINB2 SELE DHX34 VAV1 RASSF1 CLEC5A MYH3 SLC30A8 INHBB ABI3 STXBP2 FERMT3 CCL11 DDIT3 EPHX4 ZSCAN20 BDKRB1 MND1 SPINK6 DOT1L IRAK3 ARHGAP4 CCL28 PROM1 CYP7B1 SLC16A10 POLE EREG VASH2 CLSTN3 IL27RA VMO1 RASL11A SLC38A5 P2RY13 TNFRSF6B ALDOC FPR2 DRC11 LIF SLC12A8 MOGS LRRC8E FAM110C CLPB LILRA1 NR4A1 CDCP1 PUSL1 NRG1 KRT7 ANGPTL4 APOBEC4 DDIT4L RTEL1 SPAG4 ASAH2 EYA4 SLC7A5 IL9R CIT CCDC138 GRAMD1C SGO1 NPPB PRELID2 CARD9 AQP9 CALCA CD48 MCM10 SULT1B1 NEFH CSN2 PLA2G7 ST3GAL1 ZFP69B IGSF21 S100P CCL19 CECR2 GLDN SLC9A2 OSCAR IKBKE GPR84 ZMYND19 CPZ PPP1R3F BUB1 TAC1 CDC20
Column: v1.xml-Table_4-Genes_Symbol

Paper: PMC2867841
